Paper: PMC11912089
Source: Rummagene, which extracts columns of genes from supplementary tables. Genes are given as human symbols even where the study used another organism, and not in the table's order.

Column: tcr-14-02-1246-supplementary.pdf-0-Supplementary
Genes (105): ABL2, ACAA2, ACAT1, ACO2, ADAM19, AFG3L2, AIFM1, ATP5F1B, ATP5MC3, ATP5PB, ATPAF1, AUH, AXL, BAG1, BAZ1A, BCL9L, CAT, CLEC2B, CLYBL, COL6A2, COLGALT1, CRYL1, CYFIP2, DLAT, DLD, ECI2, ETFA, FECH, FH, GHITM, GOT1, GPCPD1, GRHPR, HACL2, HADHA, HADHB, HDHD2, HIBADH, HIBCH, IER3IP1, IFI16, IL4R, IMPA2, ITGA5, IVD, JAK3, KCND1, MAP4K4, MDH1, MICU2, MIPEP, MKKS, MMP19, MRPL35, MRPL44, MRPL46, MRPL49, MTCH2, MTFMT, MYO9B, NARS1, NAV1, NDUFA10, NDUFS1, NDUFS2, NEDD4L, NIPSNAP1, NLRP1, NOD1, NUMBL, OGDH, OGDHL, P4HA3, PANK1, PCCA, PHB1, PHYH, PLEKHG2, PLXNB3, PPARGC1A, PPP1R18, PRDX3, RUNX1, RUNX2, SDHB, SDHC, SDHD, SHC1, SKIC8, SLC25A11, SLC25A4, SNRPN, SUCLA2, SUCLG1, TET3, TIMM21, TMEM171, TMX2, TPM4, TRAM2, TTC13, UQCRC2, UQCRFS1, WDR72, XAF1
